Gene lists read by software from the paper's tables and supplementary files (Rummagene). Names were converted to human gene symbols, whatever the organism studied; row order is not kept.

Genes (7): APOA5, CETP, PPARA, APOA1, APOB, APOC3, LPL
Column: DataSheet1.XLS-Candidate_CpG_site_results-Unnamed_0; DataSheet1.XLS-R2difference_for_top_sites-Unnamed_0
Caption: The secondary data analysis results for **1**  Secondary data analysis results for 104 CpGs belonging to fenofibrate pathway genes  Click here for additional data file

Genes (8): EGFLAM, CBX2, PIANP, ERICH1, SPSB1, PCM1, GZF1, LAMC1
Column: Table1.DOCX-0-Genes
Caption: plots for the genome wide analysis for each lipid response are given in Figures **1**  Top five CpGs for each lipid showing change in DNA methylation for change in TG, HDLc, and LDLc profiles in the GOLDN study (n = 443) after 3 weeks of daily fenofibrate (160 mg) with models additionally adjusted for alcohol, smoking and fat intake  Click here for additional data file

Genes (12): EGFLAM, ERICH1, PIANP, SMOC2, MAP3K7, SPSB1, AGO1, LAMC1, PCM1, GZF1, RBFA, CBX2
Column: fgene-06-00304.nxml--Genes
Caption: change in methylation and each individual lipid response to fenofibrate are given in Table **2**  Top five CpGs for each lipid showing change in DNA methylation for change in TG, HDLc, and LDLc profiles in the GOLDN study (n = 443) after 3 weeks of daily fenofibrate (160 mg)LAMC1PCM1CBX2MLL2MAP3K7AGO1ERICH1GZF1EGFLAMSPSB1C12orf53RBFASMOC2MIR4535

Paper: PMC4586504
